Paper: PMC9929255 (part 6 of 6)
Source: Rummagene, which extracts columns of genes from supplementary tables. Genes are given as human symbols even where the study used another organism, and not in the table's order.

Column: ADVS-10-2203053-s003.xlsx-Table_S4-Unnamed_15
Caption: only the AMI‐mac transcriptomics data, including 23 POSTEMI‐Small and 24 POSTEMI‐Large exposed macrophages (Table **S5**)  Supporting Information  Click here for additional data file
Genes (471): NBPF10, ANKRD10, ADPRM, GIGYF1, SELENOK, CNOT7, CDC123, PPP2CA, CD9, RNF7, NDUFAF6, LTAP1, PTS, ZNF675, AGAP2, DBF4, RBM8A, PACS2, OLA1, HECA, C12orf60, UBE2F, TMEM184B, LAMTOR3, MRPL3, MRPS16, MARCHF8, ARL1, PSMD4, NT5C3A, ABCA3, VPS4A, NSA2, ZBTB44, TMA7, POLR2J, CSTB, LSM1, MED31, PFDN4, MRPS2, CYB5B, MRPL27, MYL12B, SCFD1, NAPEPLD, PPP2CB, ZNF71, SH3BGRL, LSM7, FCSK, CHCHD2, DGUOK, ISOC1, SLC35E2B, EIF6, HIGD1A, PSMD13, CCT8, FSAF1, NR2C2, PTGES3, SEM1, PACS1, TRAPPC3, PDCD10, NCKAP5L, MRPS18C, MEGF8, URI1, AK6, WDR25, PPP1R2, RPL22L1, PSMB4, TXNDC9, PBDC1, SNRPB, CTC1, MED7, COPS5, ZNF354B, RIPOR1, PSMD11, PSMB5, KIAA0319L, C1QBP, ZNF718, MRPL18, CCNC, KTI12, RABAC1, SAFB, SPTBN1, GGCT, UBE2V2, ZNF224, TTLL3, DHTKD1, PPP2R3C, S100A13, SNRPA1, MRPS25, ANKRD44, WASHC2C, TBCE, PSMD7, MYO9B, H3-3B, OSER1, ADNP, MYO15B, EDF1, DDX19A, DPM1, EIF3M, TSLIG1, ZNF418, ZNF609, ELMOD3, ZFTA, JKAMP, ZNF213, ARPC5L, UBXN8, SIK2, PPP4C, MRPL15, PUS3, RAD23A, THAP1, RANBP1, ZNF721, TRIR, TMEM135, COX7A2L, NME1, ACAD11, FAM199X, ZNF445, UTY, KDM4B, GAB2, TECPR1, MPHOSPH6, YPEL2, PRRC2B, HARS1, TMEM208, JRK, ERH, CAPN7, ZNF282, UBE2L3, LSM8, CERS5, NEMF, PDPR, MED23, ZHX3, MED16, DNAJC1, C8orf76, ACAP3, ARPC2, TGOLN2, ARHGAP35, CMC2, COPS7A, KAT7, MRPL39, NR1D2, DCTN4, PSMD6, NBR1, ANXA2, ANAPC10, ELOF1, PA2G4, MTM1, ZBTB34, STARD9, ZZEF1, PCMT1, PPP6C, XRCC6, BNIP1, PSMA4, FOXN3, PAN3, PPM1G, TXNL1, RBM5, PSMC3, PSMC5, ADD1, ACP1, CMSS1, TANC2, GRAMD1B, MRPS23, MAPK8IP3, C1orf54, ZNF205, PLRG1, RER1, KANSL2, HDAC2, RRP15, SNX30, GTF2A2, PSMD8, CEP83, LAMTOR5, IKZF4, ATIC, NUBP2, AASDHPPT, COA6, TUSC2, MRPL47, MYO5A, ETHE1, MCRIP1, PSMA5, CSNK2B, ILF2, DSTN, C11orf58, EAF2, MAIP1, RAN, CIAO2B, HNRNPAB, HSBP1, SLBP, TRMT10C, MLX, PEX1, EIF1AY, RRP36, PLGRKT, FOXK1, MR1, DLG4, PSMG1, HNRNPUL1, JADE2, SNX4, SUB1, TMEM126A, IER3IP1, EHBP1L1, HACD1, UBE2B, CWC25, XPO7, DRG1, CLCN6, ZBTB47, TIMM8B, CC2D1B, ARPC4, FUNDC2, AIMP2, PCDHGB5, PRDX1, TIMM50, PSMD1, PDXK, SEC62, TCOF1, ORMDL2, PFDN2, TIMM22, ZNF217, ARHGEF18, UBQLN2, SAAL1, SLC25A17, PPP1CB, INF2, TEP1, DIP2A, SNRPB2, CBFA2T2, MLXIP, KXD1, SNRPD1, ZNF117, PSMA1, DLD, SNRPE, TRAPPC4, SLC33A1, EMC7, STAT6, KDM3B, LAMC1, VAV2, HCST, ARPC5, LLGL1, UBE2I, ZNF681, MRPL32, WDR19, MINK1, CLPX, TIMM10, BLOC1S2, FBXO15, MAGOH, SCOC, POLR2K, MRPL52, NPM1, COPS9, LRP1, RUVBL1, RHEB, DNMT3A, ZBTB3, SCARB1, TAB1, FHIP2B, PSMD12, CEP250, DNAJC7, SMAD5, UNC13D, FDPS, SIN3A, DNAH1, WNK1, KIAA1958, VDAC2, ARID3B, ASB3, EIF5A, YIF1A, ZNF510, OTULIN, SLC12A4, COA8, PFDN1, ERGIC2, SNU13, MRPL12, ZNF780A, SNRNP40, HAX1, KIF13B, CIPC, EIF4E3, ZNF684, NDUFAF2, YIPF5, TSG101, KATNIP, TTBK2, ZNF426, SPAST, TLE3, PIR, PSMC4, PSMC6, UFD1, SOD1, VDAC1, CCT7, GTF2F2, MAVS, GRPEL1, ZNF852, GMIP, EIF2S2, ORC5, PSMB2, RAMAC, DDX39A, UBE3B, KLHL24, SNED1, NPM3, TBCA, RCC1L, PHF2, FAM204A, NSFL1C, DYNC1LI1, EGLN2, CEBPZOS, DYNC1I1, USP19, UXT, ZNF791, RCN2, ZNG1B, PARVB, KANSL1, BUD31, SDHAF2, CEP85L, TIPRL, HSPE1, PLEKHA2, COPS3, PSMB7, ATP6V1E1, ZNF619, PSMD14, LPIN3, FARSB, RARS1, PAN2, ATF6B, ZNF572, EIF2B2, CCT4, PSMA2, ZNF250, TIMM17A, ADRM1, POMP, MAN2A2, ACTR10, C19orf44, SNRPF, EEF1E1, NENF, CDC16, DNAJC8, STMP1, IMP3, GRK3, H6PD, KLHL36, PEF1, NSD2, CUL9, NFATC1, ATP6V1G1, CYCS, TMX1, TTC9C, ENY2, GLRX3, TBC1D16, TTC23, MRPL33, CREB3L2, TRAPPC2L, SSB, TMX2, STOML2, METAP2, AASDH, LSM10, RPS19BP1, GLG1, LAMA1, TP53BP1, SMG6, MRPL21, SDF2, WDR81, TSC2, SUGT1, SAMD4A, RTL6

Column: ADVS-10-2203053-s003.xlsx-Table_S4-Unnamed_16
Caption: only the AMI‐mac transcriptomics data, including 23 POSTEMI‐Small and 24 POSTEMI‐Large exposed macrophages (Table **S5**)  Supporting Information  Click here for additional data file
Genes (686): TONSL, MCM10, GPR82, NCAPD3, CROT, RUNDC1, GINS3, XRCC3, UGT3A1, ME1, LOC102723475, NASP, SMTN, RBMX, DDIAS, YJEFN3, RMI2, CYFIP2, POFUT2, PKN3, HROB, CCDC146, PBX2, PARP2, REXO5, TGFB2, MMS22L, KIFBP, SUV39H2, ACTL6A, TAF9B, IL1R2, KATNAL1, RAB11FIP5, NADSYN1, CCDC15, TMEM45B, HYLS1, PTK6, ZDHHC18, SKA2, ZC3H3, SCD, FBXO4, ESCO2, ZC4H2, ZNF829, DBF4B, UHRF1, PARP6, OIP5, ANKDD1A, EPB41L2, DHFR2, PTP4A2, STOM, SPAG5, WDR45B, CHAC2, WDR62, FIGNL1, FEN1, CCDC77, TMEM115, SHCBP1, LENG8, SASS6, SMAD2, WDR90, YBEY, CCDC134, DYNC2I2, TEDC2, CLASRP, DUT, MAT2A, USP3, GATAD2B, MAP2K7, CSTF2, APOBEC3B, SERP1, GPD1L, FCF1, FCHSD1, CUL3, HACL2, DDIT4, H2AX, MEAK7, TIAL1, CEP95, LIN9, SLC22A16, WWC1, ARHGAP17, HLA-A, FAM193B, ZFP1, RABL2B, MGAT4B, GPSM2, RBM43, PARPBP, STIL, SLC20A2, NUAK2, CDKN2C, MTMR11, CCDC121, E2F7, DTL, SPDL1, CDK1, POFUT3, TMPO, CDC25A, TNFRSF10C, PTTG1, ABCB7, MYH10, CYP19A1, NUF2, RSRC2, PMS1, CEP152, SQSTM1, R3HCC1L, CEP78, CDC25C, ZGRF1, SKA3, TUBB2A, EXO1, TOP2A, NEURL1B, TK1, TREM1, PIAS4, AURKA, LIG1, WEE1, MCM3, NEIL3, SEPTIN7, HELQ, LMNB2, ERAP2, NET1, ICMT, TEDC1, RABL2A, SOWAHC, SCLT1, KIF24, PRR11, VEGFA, NCAPG, CENPF, GPATCH11, PARP1, TACC3, POLA1, EZH2, HFE, EMP2, UBE2C, RAB1B, ITPRIPL1, RMI1, TNFRSF11A, CERCAM, ISCA1, KIF2C, CHAMP1, BARD1, MNS1, CLMP, PKMYT1, CCDC18, CRACD, CREBZF, PRIM1, BRD7, OXCT1, MYBL2, RDH13, KIF20B, HIRIP3, POGLUT2, FGFR1OP2, KHDRBS1, TMEM106C, ERCC6L, ZNF547, CAV2, EXO5, BIRC5, INCENP, SNX7, AMDHD1, HPF1, SGO2, ATG10, PFAS, SESN2, CLN5, ORC1, RRM2, KIF20A, ADPGK, KIF18B, CMTM8, CHAF1B, KIF18A, FBF1, ZNF738, MKI67, PTCD3, CENPW, DGKI, ARHGEF39, DHFR, CIZ1, CNTLN, SMC3, DYRK1A, RUMY2, ZNF263, MSH3, JUN, POLE, YEATS4, ANP32E, HMMR, DONSON, CENPO, IKZF2, CIP2A, POLE2, MIS18A, CHST10, TCF19, CDC25B, FANCG, GNG7, BUB1B, DNAJA2, MAD2L1, CDKN3, PPCDC, CDC6, MCM6, CLSPN, MSH2, C3, BLM, SEC24D, ZNF540, C3orf62, OSBPL6, IPO11, PSMC3IP, EPHX4, KIF23, SKAP2, RFC5, TUBA1B, POLQ, TAF1B, PLK4, ZNF277, PRICKLE3, SMIM8, ASTN2, BRIP1, POGLUT3, WDHD1, GINS4, PHACTR1, CCNE1, OGA, TIMELESS, ATP8B4, MAP2K4, CHTF18, ZWINT, RECQL4, CEP128, PHKA1, SLC25A23, ADGRG6, ECT2, MBLAC2, LANCL1, ING1, CDCA3, SLC37A1, MTFR2, ATMIN, ORC6, FOXM1, DCLRE1C, HMGN5, ATAD2, PILRA, HACE1, ZWILCH, PRIM2, SPG7, CD36, SAE1, ATOX1, SAR1B, IDS, DLGAP5, ACADM, BCL2L13, QRICH2, FAM111B, FIRRM, BIN2, HAT1, CCNF, CDK16, TRAF7, CALM3, SMC2, PNPO, ASF1B, AURKB, BCAP29, TMEM41B, RACGAP1, PJVK, SERINC2, GLMN, CRELD1, DNAJC9, RAPGEF6, E2F2, ABCA1, RCCD1, PLS1, DARS2, DDX11, CSE1L, SOCS5, SPC24, ATAD5, HMGB3, TCTA, ADIPOR1, TRIM47, LRR1, CEP72, WDR76, RFC3, TAF7, TSPAN12, CCDC34, IFT70A, TMEM150B, TRIP13, SACK1D, TRIM44, ANKRD9, TCTN3, GINS2, SUDS3, SPATA2, EBPL, XRCC2, MXRA7, KLRG1, ORC2, GSTM3, SKA1, MCM4, SMC4, BRCA1, GLRX, TTK, SYNGAP1, E2F8, CDK2, CDC45, PIGL, ERI2, KNTC1, DEDD, DHDDS, CDIP1, KIF22, RTKN2, SAMD13, AKR1B1, TINF2, TROAP, CKS2, EXOC6, YIPF4, BORA, CKAP2, FAM110B, AARS1, ZNF763, CSDE1, CNTROB, YTHDF2, ERMP1, ADTRP, CNOT3, LRRC57, CDC7, GLO1, AKAP6, ANKAR, NEK2, BBS7, CDCA5, CRTC3, IQCB1, CCNB2, VPS35, C18orf54, ESPL1, RPA3, PHF19, LRRC40, FAM229A, HJURP, SSX2IP, PBK, SNRNP25, ARHGAP11A, CEP57L1, HYPK, BET1L, RFC4, PCID2, EME1, PCBP3, TYMS, DNA2, NCAPG2, C4orf46, SGCB, PXMP2, RNF145, PKP4, ORMDL1, ANLN, DAAM1, ST7L, MCM7, PLK1, MYBL1, CUL1, FOLR3, CLYBL, MND1, CIT, KIF11, MRS2, MAPRE2, GDAP2, DIAPH3, OSGEPL1, SRSF5, CCNH, NDC80, FBXO21, NUP210, ZNF598, FBXO5, CENPI, RAF1, PRKACB, PDE7A, RNF121, FKBP11, FBXO42, CNNM4, ALG10B, HAUS1, ASPM, RFWD3, UCHL3, CENPK, CKAP2L, TUBA1C, TICRR, CENPU, FAR2, SPC25, VMP1, PCLAF, L3HYPDH, NCAPD2, FAM111A, HASPIN, CTBP2, MELK, WDR11, SLC35E3, RNLS, TMEM97, DSCC1, LRP10, VRK1, SPEG, TGIF1, GPR108, RAD54L, ZNF569, NEK8, STN1, GTSE1, AKR1C2, LMAN2L, DPCD, MSMO1, CCNA2, AK9, KIF14, PCNA, SPP1, ZMYM5, TPCN2, ANKRD13A, NOL4L, FANCD2, ARIH2, NGRN, CCDC17, C9orf40, BCL2L2, AKR1C3, CDT1, MTBP, CHAF1A, NUDT7, DCK, PMM1, RBL1, KIFC1, PRKRA, GGT7, TRIM59, CCNB1, NEDD1, NAP1L4, BUB1, ZNF367, HELLS, TRAIP, TLE4, DNAI3, RNF10, TMEM167A, DVL3, PKD2, TMCO6, KIF15, GEN1, CXCR1, CENPM, TARS3, TAPBP, RAD21, RPL39L, TRAM1, ACAD9, MXD3, GTPBP8, ITGB3BP, USP1, TIGD6, CDCA7, VGLL4, STAC2, POC1A, DCLRE1A, UBE2T, MIA2, ERCC3, SLC2A5, POMGNT2, KLHL17, HOMEZ, USF1, SFT2D2, NTHL1, B4GALT3, SYNE2, USP49, MCM2, CDCA2, H2AC25, KIAA0825, JADE1, WIPF3, SAPCD2, SMARCD3, CCDC150, HACD4, RCHY1, ZNF85, CCDC69, SFXN2, FANCI, MCM8, CP, TMEM201, GSKIP, C1orf115, SUV39H1, HMGB2, MCM5, GINS1, PASK, KCNE1, GMNN, IKBIP, NUSAP1, HMGB1, STARD10, SNN, C4orf33, SUCLA2, KPNA2, SELENOM, PIF1, ARHGAP19, H2AZ1, ALKBH1, CDCA8, CENPA, CA5B, ETAA1, FANCB, GLT1D1, C5orf34, BORCS7, CCNE2, CENPE, E2F1, ZNF462, LAMB1, CRY2, KNL1, TOMM40L, CATSPER1, TPX2, DEK, RTTN, SGO1, RRM1, PIMREG, FAM114A2, EEF2, FTH1, ZNF726, DEPDC1, POLE3, ZMYND15, TBL1X, RADX, DTYMK, CENPL, MTHFSD, CDC20, CHP1, WBP2, DEPDC1B, FYRD1, TRIM38, CEP55, CHEK1, PIGH, KIF4A, FANCC, TCEA1, THTPA, LMNB1

Column: ADVS-10-2203053-s003.xlsx-Table_S4-Unnamed_17
Caption: only the AMI‐mac transcriptomics data, including 23 POSTEMI‐Small and 24 POSTEMI‐Large exposed macrophages (Table **S5**)  Supporting Information  Click here for additional data file
Genes (53): TMEM26, RNF138, ITGAL, VAV3, CD93, IFNGR1, ROBO3, SPTLC1, PLEKHF2, ECD, SLC25A19, CERS2, GPR183, ANXA4, SAMSN1, RIN2, MACROD1, S100A4, CD14, TMEM87B, FHL1, CD209, PELI1, CRLF3, ACTA2, DCAF4L1, SEL1L3, AMPD2, PDPN, ATP8B1, MBD4, TMEM91, C19orf47, AIF1, CAB39, SDS, THUMPD3, STARD7, MPV17L, COL9A2, SMS, ANAPC5, PAPLN, CCR1, TESC, XRRA1, IFI16, HNRNPF, MILR1, CCDC57, C3AR1, CDK5RAP2, TTLL4

Column: ADVS-10-2203053-s003.xlsx-Table_S4-Unnamed_18
Caption: only the AMI‐mac transcriptomics data, including 23 POSTEMI‐Small and 24 POSTEMI‐Large exposed macrophages (Table **S5**)  Supporting Information  Click here for additional data file
Genes (52): ZFYVE1, YARS2, ELL, CMTR2, RNF38, RIC1, STX7, PGGHG, TRIM14, FHL3, RABL3, TOM1, MACROH2A2, MUS81, HS3ST2, RTL5, CTSZ, ATP8A1, TRPS1, FDXACB1, MTAP, KANSL1L, PALS1, PRNP, BCL9, METAP1D, SLFN12, XCR1, SRPX, IQGAP2, APOO, RTCB, REPS1, TLR4, SH3GL1, PLXNC1, LIG3, RTN1, SHLD2, PARP15, ANKEF1, HYAL2, ACTR1B, SLC2A8, NEDD4, AP1AR, NAIP, SLC35A2, IL1R1, STIM2, IKBKB, FASTKD4

Column: ADVS-10-2203053-s003.xlsx-Table_S4-Unnamed_19
Caption: only the AMI‐mac transcriptomics data, including 23 POSTEMI‐Small and 24 POSTEMI‐Large exposed macrophages (Table **S5**)  Supporting Information  Click here for additional data file
Genes (1014): ZNF772, APBA1, PPP2R5C, TSEN54, LILRA5, MFHAS1, PGBD1, ZNF316, SELENOP, TRPM4, GDF15, CHST11, CD55, DNASE1L3, RBM38, NDN, BAP1, PACRGL, RGS3, TMEM121B, GOLPH3L, ZNF875, ARSD, SLC25A29, ZNF613, BECN1, TMEM116, EIF4G2, ZSCAN9, DVL1, TTF2, CD28, AFTPH, COL6A2, GSDMB, ZNF182, DAGLB, SLC17A9, ASGR1, ZNF227, ZNF714, THAP2, ROCK2, ETS1, RBP1, VMA22, LENG9, KLHL2, ZNF559, TEFM, S100A10, QNG1, NOTCH3, PIK3R5, STT3A, KCNK13, ASB8, TNFRSF10A, CXXC5, RTL8A, SIGLEC14, SIRT7, MTPN, AK5, MITF, PABIR3, PPM1D, GTF2E1, BTN3A2, HABP4, IL36B, ZNF10, SMIM13, TSPAN4, CRISPLD2, FAM117A, CHMP1B, IL17RA, USP25, ARHGAP25, SUSD1, GPATCH3, FCGR2A, KCTD18, GSTM2, PDE8A, BZW1, AOPEP, DFFB, ZNF585B, PGBD2, TRPM8, ZNF596, LONRF3, METAP1, CNTNAP1, ASH2L, PRCP, AP3M2, SGTA, HNMT, THAP11, UGGT2, OSCAR, TMEM106A, COPG1, EID2B, PHYKPL, HPSE, MAP3K14, ARMCX2, PLTP, SLC9A9, DPH7, TMX4, KMT5C, RAD51D, ACP2, NUCB2, PPP5C, KHDC4, L3MBTL1, SLC5A6, PDE6B, ALDOA, MANEAL, CRCP, FXR2, C16orf54, SPHK2, ZNF439, ACSM3, ZNF225, ZNF516, CNNM3, HMGA1, SLC38A9, ZKSCAN7, NPTN, HDHD3, PLCXD2, EOLA1, LMF2, MAP3K5, MAPKAPK5, GLIPR2, ZNF43, DNAJC27, EIF4H, UBE2J1, MEST, ECM1, U2AF1L4, TMEM45A, IRAK4, PIGM, ZNF133, ZNF32, SH3KBP1, TLR5, PSD, SEMA4A, SLC3A2, TRIM27, CXCL16, UBA2, IGF1, CARS1, GIMAP6, CLUH, GIMAP7, WDR53, LRRCC1, RIMKLB, G6PD, BOK, AICDA, HNRNPM, ZNF773, CREBL2, OS9, TLR7, ZFP36L1, RNF41, PPP2R5A, SEPTIN9, MYOF, ZNF358, MMGT1, ARSA, TCEANC, PDLIM5, CPSF6, ZNF266, DOCK2, BASP1, ZBTB14, ZNF630, CFAP410, EPRS1, SPCS2, MEX3C, CD37, RNF113A, H1-0, ZNF710, ZNF610, KLHL9, ZNF775, SC5D, ZFP28, ABCC1, HOOK2, IL27RA, ADAM28, PER1, UBA5, SMARCD1, CEP70, VKORC1L1, B4GALT6, NPRL2, EEIG1, SRBD1, SCN1B, DGAT2, DRC12, NDEL1, C9orf85, NT5DC2, KRABD3, ZNF660, STAB1, PREX1, CXCL12, LRP12, HSPA1B, TAF4B, UGDH, STX4, RASL10A, ZNF251, PLEKHO2, ORC4, SMN1, APH1A, MRTO4, ZFP57, MS4A6A, VPS9D1, MOSPD1, SARDH, BTN3A3, ABCD4, MGAT3, MTHFS, ZNF324B, ST7, GMPPB, GID8, EIF4A2, ZCWPW1, AP3D1, DMAC2, CDKN2B, SUPT3H, ARFIP1, HSF2, LIX1L, CADM1, C6orf62, ST13, CNOT12, TM7SF2, SMAD9, COG1, CENPT, GIMAP1, BNIP3L, SYPL1, MAP1A, CYB5R4, CEBPG, NOS1AP, ATN1, ZNF707, SIN3B, DPYSL3, MATCAP1, TSLIG3C, ACBD4, NCF2, ELMO2, JUND, SYT1, LPAR6, PMF1, FBXW4, SGSM2, PPP1R3F, MAP2K3, PEX6, ZNF517, ZBTB20, MEI1, SNRPN, NBPF11, PRRC1, MISP3, SERPINF1, INSIG1, ZNF790, PCYT1A, ECHDC3, METTL22, CEBPD, ETFBKMT, GSDMA, HMG20A, ZNF302, BDH2, CYRIA, FZD3, COL4A1, TTC7B, BORCS5, ELAC2, DCAF17, PTK2, HSPBAP1, HEATR3, MAP7D3, CASD1, PAXIP1, MYLK4, IFT88, DNAJB2, LPCAT1, SYPL2, LRP8, WWP1, DAZAP2, ACO1, CAPZB, PTOV1, SMPD3, ALDH7A1, FZD2, ZNF668, TSPYL5, ABCD1, VAMP1, SMYD2, CUL2, GNG5, VIPAS39, KCNQ1, GRAP, CCDC138, GTF3C2, LZTS3, CSAD, MAPRE3, CES2, CNKSR3, TPGS2, FAM131B, TCTN1, ZNF480, PDE6G, CD163L1, NELFCD, RPL17, SLC35B2, TMSB4X, PNN, MAFB, CTBS, UQCC2, RNASE1, NRDC, PLEKHF1, MICU1, EBLN2, ST8SIA4, ZNF436, KCTD13, HTR7, ZNF597, RHOG, NAA50, PMPCA, SMYD4, NCKAP1, GNA11, ADAT2, GAPT, FADS3, SERPINF2, GTSF1, GPR160, ZNF785, CHURC1, ZNF658, FAIM, PIK3C3, SRGAP2, KIFAP3, HSD17B14, QRSL1, SLC27A3, SEMA6C, DKK2, ARL6IP6, USP39, SLC24A4, HHAT, CD4, ASPH, ATG14, C11orf71, ABCF3, EFEMP2, PCBD2, TATDN3, PSEN2, BCL7A, PSD3, PFKFB3, ZNF606, SLC4A2, CMKLR1, PLAAT4, PPME1, TAGAP, SUMF2, SMPDL3A, SLC16A13, PHKB, IP6K2, CCDC91, TBC1D19, ZNF550, NCF4, PKM, TMEM60, MTURN, SMIM3, MACIR, NUP205, ETV5, ACTRT3, EIF3L, TNFAIP1, TRAPPC2, SIAE, PBX4, RAD52, NARS2, CES4A, POLRMT, PPM1B, ZNF226, LIMCH1, ZBTB7A, SLC25A25, P4HA1, SIRT2, MED21, TAF6L, HPS1, POFUT4, NAA35, ITPKC, ZNF689, SEMA6B, PACC1, LRRC37B, RNF130, DLEU7, CDIN1, USP20, HYI, PRMT2, MYD88, BBX, MRPS30, DBNL, ANKHD1-EIF4EBP3, ATP6V0A2, SIGLEC1, TMEM161B, NAGS, CCAR2, CEP19, GIMAP2, LRCH1, RANBP9, GNB5, CLDN12, COMMD2, MVB12B, AJM1, SERTAD1, ZNF184, DLL1, MAP4K1, MAP7D1, SULT1C2, GPR161, WDR77, ZNF273, CACNA1G, ARL4C, THOP1, UBE2Q2, TTC32, ZDHHC1, HRK, ALDOC, ZNF784, HSD11B1L, CAPN3, ERCC2, WASHC2A, BTRC, TCEAL4, LIMK1, CYTIP, GMEB2, TPRG1, PEX19, AKAP8, DNAJC6, KCNMA1, HSF1, SH3BP2, PIEZO1, FAM131A, PHAF1, CNIH4, PEX12, DNAJC24, PAFAH1B2, P2RY6, UBA3, DNAJB5, FCGR2C, FYTTD1, GLI3, IFNLR1, MYBPH, PDGFC, DCLK2, PFKFB2, GLRX2, LMO4, GBA2, SLC12A5, TMEM131L, PIM1, HSPA5, LRRFIP1, GRIN3A, NAA16, CRYBB1, ASPNAT, RNASE2, SGF29, PPM1N, PIGV, SDC2, TM2D2, MAGEH1, FCGRT, GRK5, TRPM2, GPR137, ZBTB21, GBGT1, FAT1, OTUD4, APBB2, RALGDS, GPBP1L1, RUFY1, MAP3K1, CBR3, GPCPD1, FBXO25, PMS2, GSPT2, FAM228B, PPP1R15B, DDX24, RASSF2, AP4E1, ZBTB49, IL16, C2orf69, OTULINL, PGM3, ROCK1, GAA, ZNF697, CIMAP1B, BKGD, C2CD2L, DORIP1, EPHB1, TGM2, ITGA11, ALAS1, ZFYVE9, UTP6, FAAP100, ELK3, FHIT, ELP4, NAPG, ANKH, SGSM3, MUC20, HSF4, MTERF2, STK25, ZNF354C, UACA, NACC1, FEZ2, SLC15A4, TNFRSF1B, RRP12, TMEM182, HSD17B8, IFFO1, FAM135A, EXT2, SIRT1, DYRK2, WDR47, TIPARP, GLA, CA13, MTX1, RBM39, BMP6, KIF1B, CREBRF, GINM1, CIITA, CYP2U1, FYB1, CACNA2D3, KMT5A, ZNF280D, RUNX3, CSF1, KRABD4, NSMCE3, NCS1, DNAJB1, ACRBP, BACE2, EGR1, BTBD3, PIGC, LONRF1, HNRNPA1L2, MARVELD2, OSBPL9, ATG4B, CHD3, TMEM123, EVI5L, SVIL, KLHL6, NFKBID, PPP1R16A, LGMN, ZNF792, FBXO10, ZNF322, ZNF45, INPP4B, POC5, FPR3, PPP2R1A, MARCKS, TMEM9, CHD7, HEXB, TSSK6, C1QC, SAYSD1, ZNF615, LCA5, TMEM44, ZNF584, EPB41L5, FUCA1, PPP3CB, SNX14, RANBP3, NEK4, FUBP3, PLAC8, LILRB5, ABHD17B, DNAJB4, NSUN5, RNGTT, CEP120, AHCYL1, ADGRE2, EIF5AL1, TBC1D8, FNDC5, C1orf226, AQP9, DDX27, TGFB1, RBM7, ATP6V1A, BST1, DEPDC7, POLI, GPR137B, MAN2B2, HSD11B1, NMNAT3, DNAJC28, AZU1, HEYL, MVD, GLUD2, DDX20, ZNF420, SERPINB6, MAP3K11, ZNF33B, LIMA1, MTSS2, CDC26, KIAA1210, EXOSC10, PFKP, RFX5, SLTM, TSPYL1, SLC1A2, PLBD2, BCAR3, ZC3HAV1L, CPLANE2, ZNF691, EFHC1, BNIP3, SLC39A7, PRLR, MFSD6, LAMB2, CSNK2A1, FAM124A, KLK4, CD200R1, PEX11A, TTC33, STAMBP, WDR17, FGR, LMTK1, CCDC112, KDSR, LYRM1, NAA25, HSDL1, FGD2, SRCIN1, ERRFI1, ZDHHC23, ANXA1, LDHAL6B, PAQR3, COASY, VARS1, DGKH, CARS2, PRKCSH, LACC1, ZNF446, FAHD2A, TXNRD1, ANKRD26, ZNF804A, CLK3, LAPTM4B, ZNF568, ARL15, NUP188, ZMAT3, KCMF1, WDR70, TUBA4A, PLPP6, ORC3, PKNOX1, ERP29, ASTE1, GIMAP4, COBL, GALNT3, IGFBP4, RB1, TAGLN, IL12RB1, SUPT7L, SLC23A2, TMEM255B, SASH1, THNSL2, PDCD2L, B3GALNT1, POLR1G, KLF9, PMEL, ZNF48, SHLD1, ZDHHC2, SLC67A1, JOSD1, XPOT, OXER1, OGG1, ZNF211, RFK, TMEM71, ARID4A, BICD1, DAGLA, PTGR1, RBMS2, INPP4A, USP51, GAMT, CDKN2AIP, CAMLG, EFTUD2, FSTL3, TVP23B, LRRC3, UBA6, AP5B1, SLC2A4RG, GPHN, FBXO44, ZBTB7C, PANK4, KCNH4, PRKCB, ITGAX, U2AF2, CMAS, SLC29A3, TARDBP, SNCA, OLFML3, ARFIP2, RASSF8, OAT, SPICE1, CEP85, CDKN1A, LGALS2, CTSV, FKBP4, CLCN4, MTIF2, DYNLT2B, SPSB1, PBLD, PHF13, ABHD12, OBI1, PALLD, TFRC, BAG3, FAM149B1, FERMT3, DNAJC18, MIMS1, SGCG, DZANK1, ZNF449, UBE2M, NANP, ALOX15B, SORL1, ZNF397, TRAPPC6A, ZNF561, C2, CTSO, RFX2, NR2C1, RRBP1, NBPF20, MMP25, DENND10, ILRUN, KHSRP, ARRDC3, ENTPD6, GADD45A, ITM2B, TOMM40, ZNF174, NME3, NR2F6, TRAF3IP2, TMEM192, MSRB2, CDR2, SCAPER, SLC38A1, CYP1B1, NGLY1, TSPAN3, HINFP, TRMU, TRIM33, PLAG1, SCMH1, EEF1AKMT3, PIM3, AXIN1, HTRA4, TMEM119, RHOT2, LHFPL2, CRYZ, HTR2B, VEGFB, HIRA, AKT2, PYROXD2, CTDSPL, MFGE8, GAREM1, ADO, NUDT14, INTS3, POC1B, ZNF419, LMNA, BHLHE40, IL2RG, MYADM, ICAM5, PTDSS1, FOXK2, MRRF, EIF2S3, LARS2, CTSB, FBXL2, ZSCAN26, ZNF641, GAS7, RAB4B, SPATA2L, WDR59, ARHGAP23, ZNF571, UCK1, ZNF671, FRA10AC1, ACCS, PARP8, CARD11, RAB3IP, PTBP1, PON2, ACOT4, DENND3, ZNF74, UBL4A, UBAP1, PERP, ELOVL6, ARHGEF19, PAK1, TIMM44, PLA2G7, TCF3, MCUB, TBC1D1, LIPT1, KCNJ5, FAM174B, TOMM70, TOR1AIP2, MYPN, SLC9D1, RAI14, TBCEL, ZCCHC2, MPEG1, CHPT1, TIMP4, ZNF799, FASTKD1, PATZ1, ZSCAN2

Column: ADVS-10-2203053-s003.xlsx-Table_S4-Unnamed_21
Caption: only the AMI‐mac transcriptomics data, including 23 POSTEMI‐Small and 24 POSTEMI‐Large exposed macrophages (Table **S5**)  Supporting Information  Click here for additional data file
Genes (20): ATP6V1C2, BEST1, NRL, SNX22, CCDC152, PIGF, EPHA1, MORC4, C1orf56, MT-ND6, JSRP1, GPS2, SH3D19, SNX32, TDRD6, PITPNM2, MRNIP, MMACHC, ZNF669, ENO3

Column: ADVS-10-2203053-s003.xlsx-Table_S4-Unnamed_22
Caption: only the AMI‐mac transcriptomics data, including 23 POSTEMI‐Small and 24 POSTEMI‐Large exposed macrophages (Table **S5**)  Supporting Information  Click here for additional data file
Genes (644): DOCK11, COPZ2, TRA2A, INTS8, HDAC6, RDH14, ST6GALNAC2, RNF25, LUC7L2, ZC3H6, ZFYVE26, MARF1, EIF2B1, GCC2, C2CD3, H2BC5, ZDHHC20, HDGF, NUP133, DCTN1, RAP1GAP2, DDX17, TRAK1, TMEM170B, KIF21B, SRSF11, CIRBP, ERF, GOLGA2, JMJD7-PLA2G4B, SPG11, MLEC, LLPH, GNPTG, UVSSA, SET, OGT, SMIM12, ERGIC3, TLN1, MRPL36, DUSP12, DOP1A, AHDC1, FOXJ2, ESYT2, TCF12, KCNA2, ZNF444, C1QTNF6, SPNS1, ARHGEF17, INPP5F, PITPNM1, STARD3NL, INPP1, GOLIM4, ITGA7, SP3, YAF2, ABCC5, WSB2, HERC3, SMAD1, CERT1, SMARCC2, MON1A, PRCC, SLC31A1, ITCH, MAN2A1, BCAS2, PTBP3, GNAI1, UBE2D3, PDCD5, ACVR2B, EIF4EBP2, USP48, IQCE, XRN2, ABCF2, DBI, PHF6, KCTD11, PRXL2C, DYNLRB1, BAG5, ERCC4, SRSF8, GTF2E2, VCL, OBSCN, EXOC7, STRN4, SLC2A13, HPS3, STK38, KDM8, PABIR1, IKZF1, FAM120AOS, NEK7, TSLIG3B, KIF1C, MED24, ZNF664, SEC61B, TMEM181, MEGF9, PPIP5K2, RPIA, PRPF4, DOCK9, UBLCP1, EPAS1, EFNB1, MOV10, DENND6A, SACK1H, ADGRL1, CSPP1, MRPS28, LYAR, CHMP5, ITGA6, PIBF1, RSBN1, SRSF9, SKIC2, PSME2, MZF1, SNX27, GPR21, NAGK, NIT2, HECTD3, POLR3C, CDAN1, SLC66A3, PTPRM, SEC14L1, POLR3K, CRLS1, STAM2, MROH1, SNTB2, C2orf76, FAM50A, THG1L, B2M, ACTB, SYTL2, TRIAP1, TFCP2L1, IGSF10, ITSN1, EID2, UNC5B, FAM76B, BTF3L4, NHSL1, MRPL14, PUF60, ZMYM2, CHMP2B, HCN3, STIM1, RCAN3, PGS1, XPO1, SLX9, CD46, YJU2, MNT, ATP7A, SP1, WDR48, REV3L, SNRNP48, VPS8, CHMP4B, TSFM, BBIP1, HERC2, RPA2, UPF3B, APPL1, ADD3, NOP56, NAV1, CELSR1, TOR1AIP1, MRFAP1, TMEM164, HEATR5A, DENND5B, VPS72, CLN3, MTO1, LNX2, ZNF830, KIF13A, KIAA0513, ZNF607, ZNF34, METTL2A, ARHGEF6, BROX, SCAI, SEC61G, ING3, DPP9, NDST1, SBF2, ALYREF, NCOR1, ZNF398, RAP1GDS1, MARCHF6, STAT5B, SND1, CELF2, PSMG4, CHD2, SLC9A1, SLC25A38, RAB11FIP1, GNAQ, SLF2, GARRE1, NOP9, TXNDC11, ITGAD, ATOSA, PPP1R12B, UNC13B, CCNB1IP1, BAG6, CUTC, ZCCHC9, DOCK8, MAPK14, DCTPP1, WDPCP, TNS1, MRPL30, ARPC1A, MAP1LC3B, TTI2, RARS2, WASF2, NCKAP1L, SS18L2, CAMK2D, ANGEL1, DSTYK, CMTM4, TMEM94, MAGOHB, PXDC1, NKAPL, CCZ1, AP3B1, RP9, CTR9, SFR1, UCP3, TBC1D10A, NUP42, UBE4B, CALCOCO1, NHSL3, AGO1, PHF14, EVC, DPY19L4, TRAM2, HEBP1, HPS4, SLFN11, ZNF496, PPARA, NSRP1, ZNF841, LNPK, MTMR10, CDK5RAP3, APAF1, MIX23, UTRN, R3HDM4, SSBP1, SIPA1L2, CABIN1, APOBEC3G, SH2B1, ZBTB33, CIAPIN1, NOC4L, TEX30, INTS1, ARAP1, HSPG2, C6orf89, FRY, PCYOX1, PUM1, PPM1L, PRMT9, TADA2B, UBE2A, INPPL1, ZNF101, GAR1, SLC35A3, MTMR6, CETN3, TPRN, POLG, MTHFR, ITGB4, PPA1, AAK1, TSR3, LRIG2, DNMT1, DISP2, GRK4, ZNF587, DYNLT1, EMC8, LGALS1, DNAAF9, APEX2, HP1BP3, CD68, CDK4, SKI, PLXDC2, NUDT15, NR2C2AP, DNASE1, PFDN6, MRPL50, WDR44, TMOD2, ADGRD1, PLXNB2, IQSEC1, PANK2, BRD9, ATG9A, PCNT, MED4, USP35, GPRC5B, VPS39, FOCAD, NSMCE4A, LRRK1, ARHGAP12, MRTFB, SMARCA2, LONP2, MED12, POU2F1, SLC12A7, MTMR12, SAMHD1, RBM33, ARL6IP5, DENND4A, PDE1B, NUP88, NOTCH1, ZBTB11, NAP1L1, VPS53, CDK2AP1, HNRNPD, NUP214, LOC102724250, SMIM30, PHKA2, ERV3-1, SERINC3, GNAS, TTC21A, STXBP1, BOD1, COPA, BCDIN3D, ZDHHC16, IPO8, EEF2KMT, ZNF605, MTRES1, PDCD7, PDCD2, TPT1, TRIM24, CDK19, NOP58, NELFE, AGO4, R3HDM2, NACC2, PET117, SOS2, SLC35B3, EIF5B, RNF40, ABCA7, TOM1L2, TBC1D13, SQOR, TMEM185A, KLHL30, ANKRD50, GPRIN3, SLC45A4, PIP4K2A, ZNF737, CCSAP, ABAT, NCOA7, FIP1L1, PIK3R4, FABP3, POLR1H, COG5, ACAD10, CTDSP2, CCDC50, GANC, SYNJ1, TAF11, ZNF134, ATP9B, ULK1, TPP2, SNRPD3, HSD17B12, PTRH1, TRMT10B, TUBB, MYO1C, LGALS3, TTC1, CHCHD4, USP33, APOL2, KDM3A, PATL2, CPSF2, ZYG11B, DGKQ, KLF10, IGF1R, MAPK7, UBE2N, SEL1L, NMI, ATF7, ZC3H15, AP2A1, DENND4C, DNM1, P2RY2, DOP1B, PRKX, HIPK2, ACADSB, TIFA, AREL1, PLEKHJ1, UBALD2, HECTD1, ZNF528, ESS2, CFAP44, CCDC6, ACSL3, APIP, AHCYL2, EIF3J, TRIM21, TMEM245, STRAP, NCBP3, SRSF2, TMEM106B, BRCC3, MAP3K6, PELI3, PSD4, EI24, CD84, GSE1, VBP1, RNF126, TRMO, MTMR3, SREK1IP1, NUP54, ANO8, YWHAE, KRCC1, SLC25A12, RPP40, CBX7, MALT1, PEBP1, LACTB, WWP2, CREB3, DHRS7, PARP4, TXNL4A, CLNS1A, EPS15, ABL1, PRDM4, RASA1, FXYD5, SDCBP, OSBPL2, RBL2, EXOSC9, SF3B1, TMEM237, PDRG1, SUFU, TMCO1, CSTF1, ALKBH2, SPINDOC, ARHGAP32, ITGB1, CARD14, BZW2, ALS2CL, MAPK1, SNX29, EXOSC8, MED30, NBPF3, ANXA7, EIF2AK4, PABPN1, PIK3R1, MRPS26, DYNLL1, CENATAC, TRUB2, NLK, MRPL17, SMG7, PCM1, NOL7, ZW10, SNRNP27, ABT1, SNAPC5, SPIN1, GEMIN7, MAP3K3, KLF13, ARIH1, RABGGTB, STS, RIOX2, SNRNP200, RLIG1, KDELR2, PRPS1, TIMM9, MOK, MIGA2, RPRD2, VAMP3, OXLD1, SPTAN1, GAS2L3, DTWD2, CCT2, PIGU, STBD1, NIFK, KHNYN, SUPT5H, DCAF5, OXSR1, MCTS1, OXSM, GOLGA7, NBL1, USP22, NGDN, SLC24A1, ECE2, CNOT1, MITD1, TIMM23, FOXO4, ABCA2, ALG13, CCT3, DBT, GTF2B, HLA-G, CCDC59, ACE, PSMA3, CCDC90B, ATXN10, SLC36A1, SSH2, LRCH4, PRCD, LIN52, APOBEC3F, GNB4, CD22, KAT6B, COMMD1, TMEM63A, FAM133B, EIF2B3, TRNAU1AP, TBP, TUT7, ZNF592, TBC1D5, PDCL3, NFATC3, ARL2BP, MED19, PSME1, PDCL, ELOVL1, TAMALIN, YBX1

Column: ADVS-10-2203053-s003.xlsx-Table_S4-Unnamed_23
Caption: only the AMI‐mac transcriptomics data, including 23 POSTEMI‐Small and 24 POSTEMI‐Large exposed macrophages (Table **S5**)  Supporting Information  Click here for additional data file
Genes (236): DAP3, ATP6V0D1, GALNT2, PAPSS2, SLAIN1, GORASP1, HAAO, ERP27, PRX, GUSB, INSR, MSL1, SLCO4C1, UBE2G1, ARHGAP18, ASL, SIDT2, C5AR2, NRCAM, GLUL, FKBP15, ALDH18A1, SLC35C1, MT1E, CCL18, STAC, ALG12, TGFA, ZNF546, TLR8, SPIRE1, TCFL5, CLPTM1, COPS7B, TUBB4A, SNAP29, CD300LF, MT1H, S100B, PTCD2, WDR7, UBASH3B, SLC24A3, APP, AFG2A, HS2ST1, C18orf32, WLS, OSBPL11, DCAF11, TPRG1L, ITGB3, MCOLN1, ADAM12, ZNF341, MT2A, LGALS8, FGFRL1, FZD5, VPS26C, CCDC28B, KIF16B, KLHL5, MNMIP1, FCER2, MTF2, NAPB, ABCG1, USP54, TMEM163, ZNF337, SMOX, MAPKAPK3, CLEC10A, INTS4, AGPAT4, TPST1, CASP10, SLC22A23, TRMT10A, SETD6, HAVCR2, KIAA1143, ZFAND1, NOTCH4, RCSD1, COQ7, DGCR2, ADGRB1, INPP5K, SLC6A8, SETMAR, COLEC12, DDIT4L, ZNF296, DTNB, CLCN7, ARL6, EXOSC2, JAKMIP2, MT1X, CRYGS, CLTCL1, PLPP3, SLC38A2, ATP6V0D2, MACROH2A1, MMP3, PLEKHM2, TIPE1, SLC10A7, JUP, COG7, SNX25, CCL13, SCRN1, ATP6V0A1, CDS2, ALDH3A2, SNX2, PPP3R1, SMARCA1, ZNF544, SNX1, L3MBTL3, ADIPOR2, MT1G, NHLRC1, PITHD1, KLHL18, RNF13, MMP10, MLH1, FOXP2, RAP2A, QPCT, ADAMTSL4, GCNT3, EVC2, PLEKHB2, RARG, CARNMT1, MSL3, MTPAP, WDR41, TSNAX, GBA1, FXN, GADD45B, PIK3CD, SLC2A1, SFXN3, VCAN, EGLN1, DCPS, LEPROT, TFB1M, CCL23, RHBDD2, SPI1, SCAP, KIAA1586, BNIP2, NKG7, CYBB, OAZ2, CTSL, CAMK1, TAGLN2, MCFD2, NAP1L5, MTHFD1L, SERPINA1, CA12, ADGRA3, CHTF8, NLRP3, MT1M, PAX8, PGRMC2, BCL2L11, MT1F, ZSWIM1, DCAF4, TNFSF13, NICOL1, RHOU, CHI3L2, CYREN, ZDHHC3, C8orf58, UBE3A, SRPK1, SNX33, IFT54, NEMP2, C1S, TPD52L2, KIF3A, LILRB3, RIOK3, KCTD10, TSC22D4, VAMP4, NT5C2, LSM14B, PRMT6, MEMO1, ADAMDEC1, LIMD1, CD58, CARD6, DDX50, CRY1, C1RL, STRBP, GFRA2, LIPA, MRC1, PNMA1, ANPEP, RALA, CXCL5, TTYH2, CHDH, ROBO1, STAU1, AHNAK2, TPST2, PDXDC1, TDO2, ABCB4, GCAT, TMTC2, TIMP1, ZNF7

Column: ADVS-10-2203053-s003.xlsx-Table_S4-Unnamed_24
Caption: only the AMI‐mac transcriptomics data, including 23 POSTEMI‐Small and 24 POSTEMI‐Large exposed macrophages (Table **S5**)  Supporting Information  Click here for additional data file
Genes (50): GABARAPL1, NHERF1, RAB27A, H2AC6, SPAG1, RALBP1, ZUP1, NMD3, NDFIP2, DHX57, STX5, TLR2, H1-2, AAAS, KEL, NSF, ZNF300, ZNF385A, TLCD2, HERPUD1, CPM, NCKIPSD, GDAP1, SQLE, SGPP1, PTCRA, DNAJC5B, SLC22A5, HIVEP3, PNPLA2, MCEMP1, UBE2R2, VWA5A, CLDN23, ACSS2, AVPI1, YY1, RAPGEFL1, PCGF2, EMC3, GPKOW, NLRP1, MGAT1, CLDN7, NECTIN1, SLC39A8, MAP3K7CL, IFT27, PGM5, RDH12

Column: ADVS-10-2203053.nxml--Gene_symbol
Caption: displayed high expression of prime macrophage signature genes (e.g., Cd11b, Cd36, Cd44, Mrc1, MafB, Trem**2**)  A total of 36 common feature‐selected genes characterizing acute myocardial infarction (AMI) induced reprogrammingSRPXMFGE8GLRXNQO1CYB5R1P4HA2PILRAPSMB4S100A10NUCB1PSMB7PSMB1FTH1TDP2NBDYRAC1TSPAN31TCTAVMP1PSMD1TMEM50ASDCBPPSMD2TAF7VCPSUPT16HRCC1CADPFASNCAPD2ANKS6DDIASPLK4ADAM12BRIP1CDH1
Genes (36): BRIP1, CAD, GLRX, SDCBP, PSMD1, VMP1, TMEM50A, NCAPD2, TSPAN31, NBDY, NUCB1, S100A10, ANKS6, FTH1, RCC1, RAC1, PSMB7, P4HA2, NQO1, CDH1, MFGE8, PSMD2, PLK4, DDIAS, PSMB1, PILRA, TAF7, TCTA, TDP2, VCP, ADAM12, PSMB4, SUPT16H, CYB5R1, PFAS, SRPX
